Source: Rummagene, which extracts columns of genes from supplementary tables. Genes are given as human symbols even where the study used another organism, and not in the table's order.

Genes (55): ACLY, ACO1, ACO2, AGL, ALDOA, ALDOB, ALDOC, CS, DLAT, DLST, ENO2, ENO3, FBP1, FBP2, FLNB, G6PC1, G6PC3, GALM, GAPDHS, GBE1, GYS1, GYS2, HK2, HK3, IDH2, IDH3B, IDH3G, MDH1, MDH1B, MDH2, PCK2, PDHA1, PDHB, PDK2, PDK3, PGAM2, PGK2, PGM2, PGM3, PHKA1, PHKG1, PHKG2, PIGQ, PRPS1L1, PRPS2, PYGM, RBKS, RPE, SDHB, SDHC, SDHD, SUCLA2, TKT, TPI1, UGP2
Column: v1.xml-Table-1-A

Genes (10): ACLY, DLAT, ENO2, FH, GBE1, GYS2, MDH1, RPE, SUCLG1, UGP2
Column: v1.xml-Table-2-A

Paper: PMC11323258
